Paper: PMC12661646 (part 3 of 11)
Gene lists read by software from the paper's tables and supplementary files (Rummagene). Names were converted to human gene symbols, whatever the organism studied; row order is not kept.

Column: dmm-18-052290-TableS5.xlsx-Table_S5_related_to_Fig4G-Unnamed_260; dmm-18-052290-TableS6.xlsx-Table_S5_related_to_Fig4G-Unnamed_260; dmm-18-052290-TableS7.xlsx-Table_S5_related_to_Fig4G-Unnamed_260; dmm-18-052290-TableS8.xlsx-Table_S5_related_to_Fig4G-Unnamed_260; dmm-18-052290-TableS9.xlsx-Table_S5_related_to_Fig4G-Unnamed_260
Genes (5): BDH1, IKBKE, NDFIP2, PRRX1, TGM7

Column: dmm-18-052290-TableS5.xlsx-Table_S5_related_to_Fig4G-Unnamed_262; dmm-18-052290-TableS6.xlsx-Table_S5_related_to_Fig4G-Unnamed_262; dmm-18-052290-TableS7.xlsx-Table_S5_related_to_Fig4G-Unnamed_262; dmm-18-052290-TableS8.xlsx-Table_S5_related_to_Fig4G-Unnamed_262; dmm-18-052290-TableS9.xlsx-Table_S5_related_to_Fig4G-Unnamed_262
Genes (5): C1QC, CPPED1, PLCB1, PRPF6, SLC6A13

Column: dmm-18-052290-TableS5.xlsx-Table_S5_related_to_Fig4G-Unnamed_263; dmm-18-052290-TableS6.xlsx-Table_S5_related_to_Fig4G-Unnamed_263; dmm-18-052290-TableS7.xlsx-Table_S5_related_to_Fig4G-Unnamed_263; dmm-18-052290-TableS8.xlsx-Table_S5_related_to_Fig4G-Unnamed_263; dmm-18-052290-TableS9.xlsx-Table_S5_related_to_Fig4G-Unnamed_263
Genes (5): ETV1, FFAR1, GXYLT2, HCAR2, SDCCAG8

Column: dmm-18-052290-TableS5.xlsx-Table_S5_related_to_Fig4G-Unnamed_270; dmm-18-052290-TableS6.xlsx-Table_S5_related_to_Fig4G-Unnamed_270; dmm-18-052290-TableS7.xlsx-Table_S5_related_to_Fig4G-Unnamed_270; dmm-18-052290-TableS8.xlsx-Table_S5_related_to_Fig4G-Unnamed_270; dmm-18-052290-TableS9.xlsx-Table_S5_related_to_Fig4G-Unnamed_270
Genes (5): CRYM, MAN2A1, NDNF, SCT, TGFBR1

Column: dmm-18-052290-TableS5.xlsx-Table_S5_related_to_Fig4G-Unnamed_271; dmm-18-052290-TableS6.xlsx-Table_S5_related_to_Fig4G-Unnamed_271; dmm-18-052290-TableS7.xlsx-Table_S5_related_to_Fig4G-Unnamed_271; dmm-18-052290-TableS8.xlsx-Table_S5_related_to_Fig4G-Unnamed_271; dmm-18-052290-TableS9.xlsx-Table_S5_related_to_Fig4G-Unnamed_271
Genes (5): ADAP2, FBLN1, LGI1, MTCH1, RWDD3

Column: dmm-18-052290-TableS5.xlsx-Table_S5_related_to_Fig4G-Unnamed_273; dmm-18-052290-TableS6.xlsx-Table_S5_related_to_Fig4G-Unnamed_273; dmm-18-052290-TableS7.xlsx-Table_S5_related_to_Fig4G-Unnamed_273; dmm-18-052290-TableS8.xlsx-Table_S5_related_to_Fig4G-Unnamed_273; dmm-18-052290-TableS9.xlsx-Table_S5_related_to_Fig4G-Unnamed_273
Genes (5): CD7, COL20A1, RBMS3, RNLS, TMEM270

Column: dmm-18-052290-TableS5.xlsx-Table_S5_related_to_Fig4G-Unnamed_274; dmm-18-052290-TableS6.xlsx-Table_S5_related_to_Fig4G-Unnamed_274; dmm-18-052290-TableS7.xlsx-Table_S5_related_to_Fig4G-Unnamed_274; dmm-18-052290-TableS8.xlsx-Table_S5_related_to_Fig4G-Unnamed_274; dmm-18-052290-TableS9.xlsx-Table_S5_related_to_Fig4G-Unnamed_274
Genes (5): ANXA2, ELOVL1, GGTLC2, NIPAL3, SLCO2B1

Column: dmm-18-052290-TableS5.xlsx-Table_S5_related_to_Fig4G-Unnamed_275; dmm-18-052290-TableS6.xlsx-Table_S5_related_to_Fig4G-Unnamed_275; dmm-18-052290-TableS7.xlsx-Table_S5_related_to_Fig4G-Unnamed_275; dmm-18-052290-TableS8.xlsx-Table_S5_related_to_Fig4G-Unnamed_275; dmm-18-052290-TableS9.xlsx-Table_S5_related_to_Fig4G-Unnamed_275
Genes (5): HLA-DQB1, JPH1, RANBP3L, RNF181, TGM2

Column: dmm-18-052290-TableS5.xlsx-Table_S5_related_to_Fig4G-Unnamed_283; dmm-18-052290-TableS6.xlsx-Table_S5_related_to_Fig4G-Unnamed_283; dmm-18-052290-TableS7.xlsx-Table_S5_related_to_Fig4G-Unnamed_283; dmm-18-052290-TableS8.xlsx-Table_S5_related_to_Fig4G-Unnamed_283; dmm-18-052290-TableS9.xlsx-Table_S5_related_to_Fig4G-Unnamed_283
Genes (5): HSFY1, IGSF21, PTGFR, TSC22D4, UBAC2

Column: dmm-18-052290-TableS5.xlsx-Table_S5_related_to_Fig4G-Unnamed_284; dmm-18-052290-TableS6.xlsx-Table_S5_related_to_Fig4G-Unnamed_284; dmm-18-052290-TableS7.xlsx-Table_S5_related_to_Fig4G-Unnamed_284; dmm-18-052290-TableS8.xlsx-Table_S5_related_to_Fig4G-Unnamed_284; dmm-18-052290-TableS9.xlsx-Table_S5_related_to_Fig4G-Unnamed_284
Genes (5): ETV7, HDAC4, KCTD8, RAB26, VSIG4

Column: dmm-18-052290-TableS5.xlsx-Table_S5_related_to_Fig4G-Unnamed_285; dmm-18-052290-TableS6.xlsx-Table_S5_related_to_Fig4G-Unnamed_285; dmm-18-052290-TableS7.xlsx-Table_S5_related_to_Fig4G-Unnamed_285; dmm-18-052290-TableS8.xlsx-Table_S5_related_to_Fig4G-Unnamed_285; dmm-18-052290-TableS9.xlsx-Table_S5_related_to_Fig4G-Unnamed_285
Genes (5): DUSP8, GDF7, HMX1, PPP1CB, SH3TC1

Column: dmm-18-052290-TableS5.xlsx-Table_S5_related_to_Fig4G-Unnamed_286; dmm-18-052290-TableS6.xlsx-Table_S5_related_to_Fig4G-Unnamed_286; dmm-18-052290-TableS7.xlsx-Table_S5_related_to_Fig4G-Unnamed_286; dmm-18-052290-TableS8.xlsx-Table_S5_related_to_Fig4G-Unnamed_286; dmm-18-052290-TableS9.xlsx-Table_S5_related_to_Fig4G-Unnamed_286
Genes (5): HAND2, HMGCLL1, IBSP, LRCH1, MMAB

Column: dmm-18-052290-TableS5.xlsx-Table_S7_related_to_Fig5D-Fig_5D_-_overlap_between_genes_differentially_expressed_in_presence_absence_of_FOXP2_with_cerebellar_organoid_data; dmm-18-052290-TableS6.xlsx-Table_S7_related_to_Fig5D-Fig_5D_-_overlap_between_genes_differentially_expressed_in_presence_absence_of_FOXP2_with_cerebellar_organoid_data; dmm-18-052290-TableS7.xlsx-Table_S7_related_to_Fig5D-Fig_5D_-_overlap_between_genes_differentially_expressed_in_presence_absence_of_FOXP2_with_cerebellar_organoid_data; dmm-18-052290-TableS8.xlsx-Table_S7_related_to_Fig5D-Fig_5D_-_overlap_between_genes_differentially_expressed_in_presence_absence_of_FOXP2_with_cerebellar_organoid_data; dmm-18-052290-TableS9.xlsx-Table_S7_related_to_Fig5D-Fig_5D_-_overlap_between_genes_differentially_expressed_in_presence_absence_of_FOXP2_with_cerebellar_organoid_data
Genes (545): A1BG, A2M, ABCB1, ABCC3, ABCC9, ACTA2, ACTR3B, ADAMTS17, ADAMTS18, ADAMTS9, ADAMTSL1, ADCY1, ADCYAP1R1, ADD2, ADRA2C, AGPAT4, AHNAK, AJAP1, AK7, ALDH1B1, ALPK3, AMIGO2, AMOTL2, ANK3, APLNR, APOBEC3C, APOL4, ARHGAP20, ARHGAP29, ARHGAP36, ARK2C, ARPP21, ARSL, ASCL1, ASIC4, ASTN2, ATP1A2, ATP2B3, BAMBI, BBOX1, BCAR3, BCL11A, BMP7, BRINP2, C11orf87, C1QL4, C3orf52, C5orf46, C7, C7orf57, C8orf34, CA8, CABLES1, CACNA1A, CACNA1D, CACNA1E, CACNA1G, CACNA2D3, CADPS, CALB1, CALD1, CALR, CALU, CAMK2B, CAMK4, CAMKV, CAPSL, CARD10, CCDC13, CCDC170, CCDC40, CCDC80, CCL2, CCN1, CCN2, CCND1, CD38, CD8A, CDC42EP2, CDH10, CDH13, CDON, CELF4, CEMIP, CFAP126, CFAP144, CFAP46, CFAP52, CFAP54, CFAP77, CFAP90, CFAP91, CGNL1, CHD5, CHN1, CHODL, CHRDL1, CHST7, CIMIP5, CLDN1, CLXN, CNR1, CNTNAP2, CNTNAP4, COBL, COL11A1, COL12A1, COL14A1, COL1A2, COL2A1, COL4A3, COL4A4, COL4A6, COL5A2, COL8A2, COTL1, CPEB3, CPM, CPT1A, CPXM2, CREB3L2, CRHBP, CRHR2, CRIM1, CRY1, CRYAB, CSMD2, CSRP2, CTNNA2, CTSV, CYTL1, DAB1, DAB2, DACT1, DAPK2, DAW1, DCDC1, DCHS2, DCT, DGKH, DIRAS2, DLC1, DMD, DMTN, DNAH11, DNAH7, DNAH9, DNAI1, DNM1, DOCK10, DOK6, DRC3, DRP2, DSCAM, DUSP10, DUSP6, DYRK2, ECE1, EDN1, EDN3, EFCAB12, EFEMP1, EFHD1, EGFLAM, EGR1, EHD4, ELAVL2, ELFN2, ELMO1, ELMOD1, ELOVL1, EMID1, EMILIN3, EMP2, ENKUR, ENPP2, EPAS1, EPB41L4B, EPDR1, EPHB3, ERC2, ETNPPL, ETV5, EVA1A, F2RL2, FAM114A1, FAM167A, FANK1, FAT1, FAT2, FBLN5, FBN1, FBN2, FBXO32, FERMT2, FGF14, FGF19, FHAD1, FHDC1, FLRT2, FNDC1, FOXO1, FOXP2, FRMD7, FRMPD1, FSTL1, GABBR2, GABRA3, GAD2, GALNT10, GALNT13, GALNT5, GAP43, GAS1, GDF10, GDPD2, GJA1, GLIPR1, GNG11, GNG3, GNG4, GNS, GOLGA7B, GPC4, GPR12, GPR158, GPR179, GPR63, GPR83, GPR88, GRHL3, GRIK2, GRIN1, GRM3, GRM5, GSG1L, GUCY1A1, HAS3, HBEGF, HCN1, HEG1, HEPH, HERPUD1, HILPDA, HIVEP1, HIVEP2, HOPX, HPCAL4, HRH1, HS3ST5, HS6ST2, HSD11B1, HSD17B6, HSPB8, HTRA1, HYDIN, IER3, IGFBP3, IGFBP7, IL1RAP, IL33, IMMP2L, INSYN2B, IQSEC3, ISLR, ITGA2, ITGA9, ITGAV, ITGB5, ITIH5, ITPR1, KCNA5, KCNB1, KCNIP1, KCNIP4, KCNJ2, KCNJ9, KDELR3, KIAA0319, KIAA1217, KIF26B, KIF9, KIRREL1, LAMB1, LATS2, LAYN, LCTL, LGALS12, LGMN, LGR4, LMCD1, LMOD1, LNX2, LOXL2, LPCAT2, LPL, LRAT, LRATD1, LRRC10B, LRRC7, LRRTM2, LTBP2, MAK, MAP3K1, MAP3K19, MAPT, MATN2, MCC, MDGA2, MET, MFAP4, MFGE8, MFSD2A, MMP19, MMP2, MOK, MRPS6, MSRB3, MYH9, MYLK, MYO16, MYO1E, MYO7A, MYORG, MYT1L, NACC2, NALF2, NCAN, NECAB1, NEDD9, NEGR1, NEK5, NELL2, NGEF, NID1, NKAIN2, NMB, NOMO2, NOS1AP, NPR3, NPTX1, NPTXR, NQO1, NRG1, NRIP3, NRSN1, NSG1, NSG2, NT5DC3, NT5E, NTF3, NTM, NTNG1, NTNG2, NTRK2, OLFML2A, OPCML, OTOL1, P4HB, PADI2, PANX1, PARVA, PAX6, PCDH18, PCDH8, PCSK9, PDE1B, PDE1C, PDE7B, PDGFB, PDGFRB, PDYN, PELI2, PERP, PGCKA1, PGM5, PI15, PIP5K1B, PITPNM3, PLAU, PLCB1, PLD5, PLPP2, PLPP4, PLXNA4, PLXND1, PNOC, POPDC1, POU2AF3, PPARGC1A, PPFIA3, PPP1CC, PPP1R17, PPP2R2C, PRIMA1, PRMT6, PRR29, PRSS12, PRSS35, PTGR1, PTPN5, PTPRR, PYGM, RAB11FIP1, RAB11FIP4, RAB31, RAPGEF5, RARB, RASD2, RASGRF1, RASGRF2, RASSF3, RASSF8, RBBP8, RBM20, RFLNA, RGMB, RGS5, RGS8, RGS9, RNASE1, ROPN1L, RPH3A, RPRM, RRAS, RRBP1, RSPH1, RSPH4A, RYR3, SCD, SCG2, SCN1A, SCN2A, SCRT2, SCUBE2, SDC2, SEMA3A, SEMA3C, SEMA6D, SERPINE1, SERPINE2, SERPINH1, SERTAD4, SFRP2, SH3BP4, SH3GL3, SHANK2, SHISA2, SHISA6, SLC12A5, SLC1A5, SLC26A7, SLC2A12, SLC35F4, SLC4A10, SLC5A1, SLC5A3, SLC6A12, SLC6A13, SLC6A17, SLCO5A1, SLIT2, SNCB, SOWAHA, SPAG8, SPARC, SPEF1, SPRY1, SPRY2, SPRY4, SPTB, ST8SIA6, STARD13, STEAP3, STK17A, STK32B, STMN4, STON1, STRA6, STUM, SUSD4, SVEP1, SWAP70, SYBU, SYNPO2, SYT1, SYT13, SYT16, SYT4, SYT5, SYT7, SYTL2, SYTL3, TAGLN, TBC1D8B, TEK, TEKT1, TENM3, TENM4, TF, TFAP2E, TFPI2, TGFA, TGFB2, TGFBR2, THBS1, THSD4, TKTL1, TLN2, TMEM132B, TMEM163, TMEM200A, TMPRSS5, TMPRSS7, TNFRSF11B, TNFRSF19, TNFRSF25, TNNC1, TNR, TPBG, TPM1, TPPP3, TRAM2, TRH, TRIM47, TRPC4, TSHZ1, TTLL9, TTYH2, UBXN11, VAT1L, VCAM1, VCL, VEGFA, VSIR, VSNL1, VWA3A, WFDC1, WIF1, WIPF3, WNT2B, XKR4, ZCCHC12, ZMYND10, ZNF185

Column: dmm-18-052290-TableS5.xlsx-Table_S8_related_to_Fig5E-Unnamed_3; dmm-18-052290-TableS6.xlsx-Table_S8_related_to_Fig5E-Unnamed_3; dmm-18-052290-TableS7.xlsx-Table_S8_related_to_Fig5E-Unnamed_3; dmm-18-052290-TableS8.xlsx-Table_S8_related_to_Fig5E-Unnamed_3; dmm-18-052290-TableS9.xlsx-Table_S8_related_to_Fig5E-Unnamed_3
Genes (6): ABCA7, ACP2, ANKRD11, ARMC9, ATN1, CHD3

Column: dmm-18-052290-TableS5.xlsx-Table_S8_related_to_Fig5E-Unnamed_4; dmm-18-052290-TableS6.xlsx-Table_S8_related_to_Fig5E-Unnamed_4; dmm-18-052290-TableS7.xlsx-Table_S8_related_to_Fig5E-Unnamed_4; dmm-18-052290-TableS8.xlsx-Table_S8_related_to_Fig5E-Unnamed_4; dmm-18-052290-TableS9.xlsx-Table_S8_related_to_Fig5E-Unnamed_4
Genes (7): ABL2, ADAMTS20, ARHGEF9, ATXN1, AUTS2, B9D1, DDX3X

Column: dmm-18-052290-TableS5.xlsx-Table_S8_related_to_Fig5E-Unnamed_5; dmm-18-052290-TableS6.xlsx-Table_S8_related_to_Fig5E-Unnamed_5; dmm-18-052290-TableS7.xlsx-Table_S8_related_to_Fig5E-Unnamed_5; dmm-18-052290-TableS8.xlsx-Table_S8_related_to_Fig5E-Unnamed_5; dmm-18-052290-TableS9.xlsx-Table_S8_related_to_Fig5E-Unnamed_5
Genes (7): ACE, AGFG2, ARID1B, ATXN10, B4GALT1, B9D2, DIP2C

Column: dmm-18-052290-TableS5.xlsx-Table_S8_related_to_Fig5E-Unnamed_6; dmm-18-052290-TableS6.xlsx-Table_S8_related_to_Fig5E-Unnamed_6; dmm-18-052290-TableS7.xlsx-Table_S8_related_to_Fig5E-Unnamed_6; dmm-18-052290-TableS8.xlsx-Table_S8_related_to_Fig5E-Unnamed_6; dmm-18-052290-TableS9.xlsx-Table_S8_related_to_Fig5E-Unnamed_6
Genes (7): ACHE, ANKHD1, ARIH1, ATXN2, BCL11A, C2CD3, EBF3

Column: dmm-18-052290-TableS5.xlsx-Table_S8_related_to_Fig5E-Unnamed_7; dmm-18-052290-TableS6.xlsx-Table_S8_related_to_Fig5E-Unnamed_7; dmm-18-052290-TableS7.xlsx-Table_S8_related_to_Fig5E-Unnamed_7; dmm-18-052290-TableS8.xlsx-Table_S8_related_to_Fig5E-Unnamed_7; dmm-18-052290-TableS9.xlsx-Table_S8_related_to_Fig5E-Unnamed_7
Genes (7): ACTB, ANKHD1-EIF4EBP3, ASXL1, ATXN3, BRAF, CC2D2A, ERF

Column: dmm-18-052290-TableS5.xlsx-Table_S8_related_to_Fig5E-Unnamed_8; dmm-18-052290-TableS6.xlsx-Table_S8_related_to_Fig5E-Unnamed_8; dmm-18-052290-TableS7.xlsx-Table_S8_related_to_Fig5E-Unnamed_8; dmm-18-052290-TableS8.xlsx-Table_S8_related_to_Fig5E-Unnamed_8; dmm-18-052290-TableS9.xlsx-Table_S8_related_to_Fig5E-Unnamed_8
Genes (7): ACTL6B, AP4M1, ASXL3, ATXN7, BUB1B, CEP104, GNAO1

Column: dmm-18-052290-TableS5.xlsx-Table_S8_related_to_Fig5E-Unnamed_9; dmm-18-052290-TableS6.xlsx-Table_S8_related_to_Fig5E-Unnamed_9; dmm-18-052290-TableS7.xlsx-Table_S8_related_to_Fig5E-Unnamed_9; dmm-18-052290-TableS8.xlsx-Table_S8_related_to_Fig5E-Unnamed_9; dmm-18-052290-TableS9.xlsx-Table_S8_related_to_Fig5E-Unnamed_9
Genes (7): ACTN4, APBB3, AUTS2, BEAN1, CASK, CEP120, GNB1

Column: dmm-18-052290-TableS5.xlsx-Table_S8_related_to_Fig5E-Unnamed_10; dmm-18-052290-TableS6.xlsx-Table_S8_related_to_Fig5E-Unnamed_10; dmm-18-052290-TableS7.xlsx-Table_S8_related_to_Fig5E-Unnamed_10; dmm-18-052290-TableS8.xlsx-Table_S8_related_to_Fig5E-Unnamed_10; dmm-18-052290-TableS9.xlsx-Table_S8_related_to_Fig5E-Unnamed_10
Genes (7): ACY1, APOE, BCL11A, CACNA1A, CCDC22, CEP164, HNRNPK

Column: dmm-18-052290-TableS5.xlsx-Table_S8_related_to_Fig5E-Unnamed_11; dmm-18-052290-TableS6.xlsx-Table_S8_related_to_Fig5E-Unnamed_11; dmm-18-052290-TableS7.xlsx-Table_S8_related_to_Fig5E-Unnamed_11; dmm-18-052290-TableS8.xlsx-Table_S8_related_to_Fig5E-Unnamed_11; dmm-18-052290-TableS9.xlsx-Table_S8_related_to_Fig5E-Unnamed_11
Genes (7): ADA, APP, BRAF, CAPN1, CDC42, CEP290, KAT6A

Column: dmm-18-052290-TableS5.xlsx-Table_S8_related_to_Fig5E-Unnamed_12; dmm-18-052290-TableS6.xlsx-Table_S8_related_to_Fig5E-Unnamed_12; dmm-18-052290-TableS7.xlsx-Table_S8_related_to_Fig5E-Unnamed_12; dmm-18-052290-TableS8.xlsx-Table_S8_related_to_Fig5E-Unnamed_12; dmm-18-052290-TableS9.xlsx-Table_S8_related_to_Fig5E-Unnamed_12
Genes (7): ADCY3, BCAM, BRPF1, CDKN1C, CEP41, DAB1, KDM5C

Column: dmm-18-052290-TableS5.xlsx-Table_S8_related_to_Fig5E-Unnamed_13; dmm-18-052290-TableS6.xlsx-Table_S8_related_to_Fig5E-Unnamed_13; dmm-18-052290-TableS7.xlsx-Table_S8_related_to_Fig5E-Unnamed_13; dmm-18-052290-TableS8.xlsx-Table_S8_related_to_Fig5E-Unnamed_13; dmm-18-052290-TableS9.xlsx-Table_S8_related_to_Fig5E-Unnamed_13
Genes (7): ADCY5, CA5B, CASS4, CEP83, CHD7, ELOVL4, MEIS2

Column: dmm-18-052290-TableS5.xlsx-Table_S8_related_to_Fig5E-Unnamed_14; dmm-18-052290-TableS6.xlsx-Table_S8_related_to_Fig5E-Unnamed_14; dmm-18-052290-TableS7.xlsx-Table_S8_related_to_Fig5E-Unnamed_14; dmm-18-052290-TableS8.xlsx-Table_S8_related_to_Fig5E-Unnamed_14; dmm-18-052290-TableS9.xlsx-Table_S8_related_to_Fig5E-Unnamed_14
Genes (7): ADK, CAMK2A, CBLC, DDX3X, ELOVL5, IFT38, PHF21A

Column: dmm-18-052290-TableS5.xlsx-Table_S8_related_to_Fig5E-Unnamed_15; dmm-18-052290-TableS6.xlsx-Table_S8_related_to_Fig5E-Unnamed_15; dmm-18-052290-TableS7.xlsx-Table_S8_related_to_Fig5E-Unnamed_15; dmm-18-052290-TableS8.xlsx-Table_S8_related_to_Fig5E-Unnamed_15; dmm-18-052290-TableS9.xlsx-Table_S8_related_to_Fig5E-Unnamed_15
Genes (7): ADORA3, CASK, CBX3, CSPP1, DKC1, EP300, POGZ

Column: dmm-18-052290-TableS5.xlsx-Table_S8_related_to_Fig5E-Unnamed_16; dmm-18-052290-TableS6.xlsx-Table_S8_related_to_Fig5E-Unnamed_16; dmm-18-052290-TableS7.xlsx-Table_S8_related_to_Fig5E-Unnamed_16; dmm-18-052290-TableS8.xlsx-Table_S8_related_to_Fig5E-Unnamed_16; dmm-18-052290-TableS9.xlsx-Table_S8_related_to_Fig5E-Unnamed_16
Genes (7): ADSL, CBL, CCDC25, DPYSL5, FAT2, HYLS1, PURA

Column: dmm-18-052290-TableS5.xlsx-Table_S8_related_to_Fig5E-Unnamed_17; dmm-18-052290-TableS6.xlsx-Table_S8_related_to_Fig5E-Unnamed_17; dmm-18-052290-TableS7.xlsx-Table_S8_related_to_Fig5E-Unnamed_17; dmm-18-052290-TableS8.xlsx-Table_S8_related_to_Fig5E-Unnamed_17; dmm-18-052290-TableS9.xlsx-Table_S8_related_to_Fig5E-Unnamed_17
Genes (7): ADNP, CCDC81, CDK13, EBF2, FGF14, IFT172, RBFOX3

Column: dmm-18-052290-TableS5.xlsx-Table_S8_related_to_Fig5E-Unnamed_18; dmm-18-052290-TableS6.xlsx-Table_S8_related_to_Fig5E-Unnamed_18; dmm-18-052290-TableS7.xlsx-Table_S8_related_to_Fig5E-Unnamed_18; dmm-18-052290-TableS8.xlsx-Table_S8_related_to_Fig5E-Unnamed_18; dmm-18-052290-TableS9.xlsx-Table_S8_related_to_Fig5E-Unnamed_18
Genes (7): ABCA10, CD33, CDKL5, EBF3, GJB1, INPP5E, SETBP1

Column: dmm-18-052290-TableS5.xlsx-Table_S8_related_to_Fig5E-Unnamed_19; dmm-18-052290-TableS6.xlsx-Table_S8_related_to_Fig5E-Unnamed_19; dmm-18-052290-TableS7.xlsx-Table_S8_related_to_Fig5E-Unnamed_19; dmm-18-052290-TableS8.xlsx-Table_S8_related_to_Fig5E-Unnamed_19; dmm-18-052290-TableS9.xlsx-Table_S8_related_to_Fig5E-Unnamed_19
Genes (7): ADGRL1, CEND1, CHAMP1, FGFR1, GLUD2, KIAA0586, SETD1A

Column: dmm-18-052290-TableS5.xlsx-Table_S8_related_to_Fig5E-Unnamed_20; dmm-18-052290-TableS6.xlsx-Table_S8_related_to_Fig5E-Unnamed_20; dmm-18-052290-TableS7.xlsx-Table_S8_related_to_Fig5E-Unnamed_20; dmm-18-052290-TableS8.xlsx-Table_S8_related_to_Fig5E-Unnamed_20; dmm-18-052290-TableS9.xlsx-Table_S8_related_to_Fig5E-Unnamed_20
Genes (7): ADSS2, CHD2, CLCN1, FOXC1, ITPR1, KIAA0753, SETD1B

Column: dmm-18-052290-TableS5.xlsx-Table_S8_related_to_Fig5E-Unnamed_21; dmm-18-052290-TableS6.xlsx-Table_S8_related_to_Fig5E-Unnamed_21; dmm-18-052290-TableS7.xlsx-Table_S8_related_to_Fig5E-Unnamed_21; dmm-18-052290-TableS8.xlsx-Table_S8_related_to_Fig5E-Unnamed_21; dmm-18-052290-TableS9.xlsx-Table_S8_related_to_Fig5E-Unnamed_21
Genes (7): AFF2, CHD3, CNPY4, FOXP1, KCNC3, KIF7, SHANK3

Column: dmm-18-052290-TableS5.xlsx-Table_S8_related_to_Fig5E-Unnamed_22; dmm-18-052290-TableS6.xlsx-Table_S8_related_to_Fig5E-Unnamed_22; dmm-18-052290-TableS7.xlsx-Table_S8_related_to_Fig5E-Unnamed_22; dmm-18-052290-TableS8.xlsx-Table_S8_related_to_Fig5E-Unnamed_22; dmm-18-052290-TableS9.xlsx-Table_S8_related_to_Fig5E-Unnamed_22
Genes (7): AGAP1, CHD4, CR1, FZD3, KCND3, MKS1, SPAST

Column: dmm-18-052290-TableS5.xlsx-Table_S8_related_to_Fig5E-Unnamed_23; dmm-18-052290-TableS6.xlsx-Table_S8_related_to_Fig5E-Unnamed_23; dmm-18-052290-TableS7.xlsx-Table_S8_related_to_Fig5E-Unnamed_23; dmm-18-052290-TableS8.xlsx-Table_S8_related_to_Fig5E-Unnamed_23; dmm-18-052290-TableS9.xlsx-Table_S8_related_to_Fig5E-Unnamed_23
Genes (7): AGAP2, CHMP2A, CR1L, HRAS, KCNJ10, NPHP1, TAOK2

Column: dmm-18-052290-TableS5.xlsx-Table_S8_related_to_Fig5E-Unnamed_24; dmm-18-052290-TableS6.xlsx-Table_S8_related_to_Fig5E-Unnamed_24; dmm-18-052290-TableS7.xlsx-Table_S8_related_to_Fig5E-Unnamed_24; dmm-18-052290-TableS8.xlsx-Table_S8_related_to_Fig5E-Unnamed_24; dmm-18-052290-TableS9.xlsx-Table_S8_related_to_Fig5E-Unnamed_24
Genes (7): AGBL4, CIDEC, CR2, INSIG1, KIF26B, NPHP4, TNRC6B

Column: dmm-18-052290-TableS5.xlsx-Table_S8_related_to_Fig5E-Unnamed_25; dmm-18-052290-TableS6.xlsx-Table_S8_related_to_Fig5E-Unnamed_25; dmm-18-052290-TableS7.xlsx-Table_S8_related_to_Fig5E-Unnamed_25; dmm-18-052290-TableS8.xlsx-Table_S8_related_to_Fig5E-Unnamed_25; dmm-18-052290-TableS9.xlsx-Table_S8_related_to_Fig5E-Unnamed_25
Genes (7): AGMO, CLTC, CYP3A43, KIF4A, MAPT, OFD1, TRIP12

Column: dmm-18-052290-TableS5.xlsx-Table_S8_related_to_Fig5E-Unnamed_26; dmm-18-052290-TableS6.xlsx-Table_S8_related_to_Fig5E-Unnamed_26; dmm-18-052290-TableS7.xlsx-Table_S8_related_to_Fig5E-Unnamed_26; dmm-18-052290-TableS8.xlsx-Table_S8_related_to_Fig5E-Unnamed_26; dmm-18-052290-TableS9.xlsx-Table_S8_related_to_Fig5E-Unnamed_26
Genes (7): AGTR2, CNKSR2, DHX33, L1CAM, MYADM, PDE6D, UPF2

Column: dmm-18-052290-TableS5.xlsx-Table_S8_related_to_Fig5E-Unnamed_27; dmm-18-052290-TableS6.xlsx-Table_S8_related_to_Fig5E-Unnamed_27; dmm-18-052290-TableS7.xlsx-Table_S8_related_to_Fig5E-Unnamed_27; dmm-18-052290-TableS8.xlsx-Table_S8_related_to_Fig5E-Unnamed_27; dmm-18-052290-TableS9.xlsx-Table_S8_related_to_Fig5E-Unnamed_27
Genes (7): AHDC1, CNOT3, DTNBP1, LAMC1, NEFL, PIBF1, WDR5

Column: dmm-18-052290-TableS5.xlsx-Table_S8_related_to_Fig5E-Unnamed_28; dmm-18-052290-TableS6.xlsx-Table_S8_related_to_Fig5E-Unnamed_28; dmm-18-052290-TableS7.xlsx-Table_S8_related_to_Fig5E-Unnamed_28; dmm-18-052290-TableS8.xlsx-Table_S8_related_to_Fig5E-Unnamed_28; dmm-18-052290-TableS9.xlsx-Table_S8_related_to_Fig5E-Unnamed_28
Genes (7): AHI1, COL23A1, EIF4EBP3, MACF1, NOP56, RPGRIP1L, ZBTB18

Column: dmm-18-052290-TableS5.xlsx-Table_S8_related_to_Fig5E-Unnamed_29; dmm-18-052290-TableS6.xlsx-Table_S8_related_to_Fig5E-Unnamed_29; dmm-18-052290-TableS7.xlsx-Table_S8_related_to_Fig5E-Unnamed_29; dmm-18-052290-TableS8.xlsx-Table_S8_related_to_Fig5E-Unnamed_29; dmm-18-052290-TableS9.xlsx-Table_S8_related_to_Fig5E-Unnamed_29
Genes (7): AHNAK, CREBBP, ELMO1, MAST1, PDYN, TCTN1, ZFHX4

Column: dmm-18-052290-TableS5.xlsx-Table_S8_related_to_Fig5E-Unnamed_30; dmm-18-052290-TableS6.xlsx-Table_S8_related_to_Fig5E-Unnamed_30; dmm-18-052290-TableS7.xlsx-Table_S8_related_to_Fig5E-Unnamed_30; dmm-18-052290-TableS8.xlsx-Table_S8_related_to_Fig5E-Unnamed_30; dmm-18-052290-TableS9.xlsx-Table_S8_related_to_Fig5E-Unnamed_30
Genes (7): AKAP9, CSNK2A1, EPHX2, NID1, PLD3, TCTN2, ZNF142

Column: dmm-18-052290-TableS5.xlsx-Table_S8_related_to_Fig5E-Unnamed_31; dmm-18-052290-TableS6.xlsx-Table_S8_related_to_Fig5E-Unnamed_31; dmm-18-052290-TableS7.xlsx-Table_S8_related_to_Fig5E-Unnamed_31; dmm-18-052290-TableS8.xlsx-Table_S8_related_to_Fig5E-Unnamed_31; dmm-18-052290-TableS9.xlsx-Table_S8_related_to_Fig5E-Unnamed_31
Genes (6): ALDH1A3, CSNK2B, ESCO2, OPHN1, PPP2R2B, TCTN3

Column: dmm-18-052290-TableS5.xlsx-Table_S8_related_to_Fig5E-Unnamed_32; dmm-18-052290-TableS6.xlsx-Table_S8_related_to_Fig5E-Unnamed_32; dmm-18-052290-TableS7.xlsx-Table_S8_related_to_Fig5E-Unnamed_32; dmm-18-052290-TableS8.xlsx-Table_S8_related_to_Fig5E-Unnamed_32; dmm-18-052290-TableS9.xlsx-Table_S8_related_to_Fig5E-Unnamed_32
Genes (6): ALDH1L1, CTCF, FAM209B, PDGFRB, PRKCG, TMEM107

Column: dmm-18-052290-TableS5.xlsx-Table_S8_related_to_Fig5E-Unnamed_33; dmm-18-052290-TableS6.xlsx-Table_S8_related_to_Fig5E-Unnamed_33; dmm-18-052290-TableS7.xlsx-Table_S8_related_to_Fig5E-Unnamed_33; dmm-18-052290-TableS8.xlsx-Table_S8_related_to_Fig5E-Unnamed_33; dmm-18-052290-TableS9.xlsx-Table_S8_related_to_Fig5E-Unnamed_33
Genes (6): ALDH5A1, CTNNB1, FNBP4, PITX2, SLC4A1, TMEM138

Column: dmm-18-052290-TableS5.xlsx-Table_S8_related_to_Fig5E-Unnamed_34; dmm-18-052290-TableS6.xlsx-Table_S8_related_to_Fig5E-Unnamed_34; dmm-18-052290-TableS7.xlsx-Table_S8_related_to_Fig5E-Unnamed_34; dmm-18-052290-TableS8.xlsx-Table_S8_related_to_Fig5E-Unnamed_34; dmm-18-052290-TableS9.xlsx-Table_S8_related_to_Fig5E-Unnamed_34
Genes (6): ALG6, CUL3, GAL3ST4, PMM2, SPTBN2, TMEM216

Column: dmm-18-052290-TableS5.xlsx-Table_S8_related_to_Fig5E-Unnamed_35; dmm-18-052290-TableS6.xlsx-Table_S8_related_to_Fig5E-Unnamed_35; dmm-18-052290-TableS7.xlsx-Table_S8_related_to_Fig5E-Unnamed_35; dmm-18-052290-TableS8.xlsx-Table_S8_related_to_Fig5E-Unnamed_35; dmm-18-052290-TableS9.xlsx-Table_S8_related_to_Fig5E-Unnamed_35
Genes (6): AMPD1, CYP27C1, GAS2L2, PPP1CB, SYNE1, TMEM231

Column: dmm-18-052290-TableS5.xlsx-Table_S8_related_to_Fig5E-Unnamed_36; dmm-18-052290-TableS6.xlsx-Table_S8_related_to_Fig5E-Unnamed_36; dmm-18-052290-TableS7.xlsx-Table_S8_related_to_Fig5E-Unnamed_36; dmm-18-052290-TableS8.xlsx-Table_S8_related_to_Fig5E-Unnamed_36; dmm-18-052290-TableS9.xlsx-Table_S8_related_to_Fig5E-Unnamed_36
Genes (6): ANK2, DCX, GP1BA, PTF1A, SYT14, TMEM237

Column: dmm-18-052290-TableS5.xlsx-Table_S8_related_to_Fig5E-Unnamed_37; dmm-18-052290-TableS6.xlsx-Table_S8_related_to_Fig5E-Unnamed_37; dmm-18-052290-TableS7.xlsx-Table_S8_related_to_Fig5E-Unnamed_37; dmm-18-052290-TableS8.xlsx-Table_S8_related_to_Fig5E-Unnamed_37; dmm-18-052290-TableS9.xlsx-Table_S8_related_to_Fig5E-Unnamed_37
Genes (6): AMT, DDX3X, GPD2, PUS3, TBP, TMEM67

Column: dmm-18-052290-TableS5.xlsx-Table_S8_related_to_Fig5E-Unnamed_38; dmm-18-052290-TableS6.xlsx-Table_S8_related_to_Fig5E-Unnamed_38; dmm-18-052290-TableS7.xlsx-Table_S8_related_to_Fig5E-Unnamed_38; dmm-18-052290-TableS8.xlsx-Table_S8_related_to_Fig5E-Unnamed_38; dmm-18-052290-TableS9.xlsx-Table_S8_related_to_Fig5E-Unnamed_38
Genes (5): AGAP5, DNM1, GRIN3B, RARS2, TGM6

Column: dmm-18-052290-TableS5.xlsx-Table_S8_related_to_Fig5E-Unnamed_39; dmm-18-052290-TableS6.xlsx-Table_S8_related_to_Fig5E-Unnamed_39; dmm-18-052290-TableS7.xlsx-Table_S8_related_to_Fig5E-Unnamed_39; dmm-18-052290-TableS8.xlsx-Table_S8_related_to_Fig5E-Unnamed_39; dmm-18-052290-TableS9.xlsx-Table_S8_related_to_Fig5E-Unnamed_39
Genes (5): AGO1, DNMT3A, HLA-DPA1, SETD2, TMEM240

Column: dmm-18-052290-TableS5.xlsx-Table_S8_related_to_Fig5E-Unnamed_40; dmm-18-052290-TableS6.xlsx-Table_S8_related_to_Fig5E-Unnamed_40; dmm-18-052290-TableS7.xlsx-Table_S8_related_to_Fig5E-Unnamed_40; dmm-18-052290-TableS8.xlsx-Table_S8_related_to_Fig5E-Unnamed_40; dmm-18-052290-TableS9.xlsx-Table_S8_related_to_Fig5E-Unnamed_40
Genes (5): AGO2, DYRK1A, HSF5, SHANK3, TTC19

Column: dmm-18-052290-TableS5.xlsx-Table_S9_related_to_Fig5H-Unnamed_3; dmm-18-052290-TableS6.xlsx-Table_S9_related_to_Fig5H-Unnamed_3; dmm-18-052290-TableS7.xlsx-Table_S9_related_to_Fig5H-Unnamed_3; dmm-18-052290-TableS8.xlsx-Table_S9_related_to_Fig5H-Unnamed_3; dmm-18-052290-TableS9.xlsx-Table_S9_related_to_Fig5H-Unnamed_3
Genes (6): BAD, CD99, ICA1, KDM1A, SYPL1, TMEM176A

Column: dmm-18-052290-TableS5.xlsx-Table_S9_related_to_Fig5H-Unnamed_4; dmm-18-052290-TableS6.xlsx-Table_S9_related_to_Fig5H-Unnamed_4; dmm-18-052290-TableS7.xlsx-Table_S9_related_to_Fig5H-Unnamed_4; dmm-18-052290-TableS8.xlsx-Table_S9_related_to_Fig5H-Unnamed_4; dmm-18-052290-TableS9.xlsx-Table_S9_related_to_Fig5H-Unnamed_4
Genes (6): ARF5, CFLAR, HS3ST1, TMEM176A, TRAF3IP3, UPF1

Column: dmm-18-052290-TableS5.xlsx-Table_S9_related_to_Fig5H-Unnamed_5; dmm-18-052290-TableS6.xlsx-Table_S9_related_to_Fig5H-Unnamed_5; dmm-18-052290-TableS7.xlsx-Table_S9_related_to_Fig5H-Unnamed_5; dmm-18-052290-TableS8.xlsx-Table_S9_related_to_Fig5H-Unnamed_5; dmm-18-052290-TableS9.xlsx-Table_S9_related_to_Fig5H-Unnamed_5
Genes (6): CYP26B1, DHX33, SEMA3G, SLC7A2, SPPL2B, UPF1

Column: dmm-18-052290-TableS5.xlsx-Table_S9_related_to_Fig5H-Unnamed_6; dmm-18-052290-TableS6.xlsx-Table_S9_related_to_Fig5H-Unnamed_6; dmm-18-052290-TableS7.xlsx-Table_S9_related_to_Fig5H-Unnamed_6; dmm-18-052290-TableS8.xlsx-Table_S9_related_to_Fig5H-Unnamed_6; dmm-18-052290-TableS9.xlsx-Table_S9_related_to_Fig5H-Unnamed_6
Genes (6): DBNDD1, ITGA2B, KDM1A, MRC2, PRKAR2B, TNFRSF12A

Column: dmm-18-052290-TableS5.xlsx-Table_S9_related_to_Fig5H-Unnamed_7; dmm-18-052290-TableS6.xlsx-Table_S9_related_to_Fig5H-Unnamed_7; dmm-18-052290-TableS7.xlsx-Table_S9_related_to_Fig5H-Unnamed_7; dmm-18-052290-TableS8.xlsx-Table_S9_related_to_Fig5H-Unnamed_7; dmm-18-052290-TableS9.xlsx-Table_S9_related_to_Fig5H-Unnamed_7
Genes (6): ANLN, CASP10, MGST1, PDK4, TNFRSF12A, WDR54

Column: dmm-18-052290-TableS5.xlsx-Table_S9_related_to_Fig5H-Unnamed_8; dmm-18-052290-TableS6.xlsx-Table_S9_related_to_Fig5H-Unnamed_8; dmm-18-052290-TableS7.xlsx-Table_S9_related_to_Fig5H-Unnamed_8; dmm-18-052290-TableS8.xlsx-Table_S9_related_to_Fig5H-Unnamed_8; dmm-18-052290-TableS9.xlsx-Table_S9_related_to_Fig5H-Unnamed_8
Genes (6): ARHGAP44, CDH1, FYN, SARM1, ST7, TTC22

Column: dmm-18-052290-TableS5.xlsx-Table_S9_related_to_Fig5H-Unnamed_9; dmm-18-052290-TableS6.xlsx-Table_S9_related_to_Fig5H-Unnamed_9; dmm-18-052290-TableS7.xlsx-Table_S9_related_to_Fig5H-Unnamed_9; dmm-18-052290-TableS8.xlsx-Table_S9_related_to_Fig5H-Unnamed_9; dmm-18-052290-TableS9.xlsx-Table_S9_related_to_Fig5H-Unnamed_9
Genes (6): ARAP2, GTF2IRD1, NOS2, PTBP1, UPF1, VPS50

Column: dmm-18-052290-TableS5.xlsx-Table_S9_related_to_Fig5H-Unnamed_10; dmm-18-052290-TableS6.xlsx-Table_S9_related_to_Fig5H-Unnamed_10; dmm-18-052290-TableS7.xlsx-Table_S9_related_to_Fig5H-Unnamed_10; dmm-18-052290-TableS8.xlsx-Table_S9_related_to_Fig5H-Unnamed_10; dmm-18-052290-TableS9.xlsx-Table_S9_related_to_Fig5H-Unnamed_10
Genes (6): CACNA2D2, JKAMP, MARK4, PLAUR, PRKAR2B, SLC25A13

Column: dmm-18-052290-TableS5.xlsx-Table_S9_related_to_Fig5H-Unnamed_11; dmm-18-052290-TableS6.xlsx-Table_S9_related_to_Fig5H-Unnamed_11; dmm-18-052290-TableS7.xlsx-Table_S9_related_to_Fig5H-Unnamed_11; dmm-18-052290-TableS8.xlsx-Table_S9_related_to_Fig5H-Unnamed_11; dmm-18-052290-TableS9.xlsx-Table_S9_related_to_Fig5H-Unnamed_11
Genes (6): ADAM22, BAIAP3, NFE2L3, SLC25A39, SPPL2B, WDR54

Column: dmm-18-052290-TableS5.xlsx-Table_S9_related_to_Fig5H-Unnamed_12; dmm-18-052290-TableS6.xlsx-Table_S9_related_to_Fig5H-Unnamed_12; dmm-18-052290-TableS7.xlsx-Table_S9_related_to_Fig5H-Unnamed_12; dmm-18-052290-TableS8.xlsx-Table_S9_related_to_Fig5H-Unnamed_12; dmm-18-052290-TableS9.xlsx-Table_S9_related_to_Fig5H-Unnamed_12
Genes (6): FOXC1, ITGA2B, MSL3, MTMR11, RHOBTB2, TEAD3
